Paper: PMC4278877
Gene lists read by software from the paper's tables and supplementary files (Rummagene). Names were converted to human gene symbols, whatever the organism studied; row order is not kept.

Column: ijmsv12p0063.nxml--Primer
Caption: tool. The quantitative RT-PCR for confirmation of regulated genes was performed as previously described **1**  Quantitative RT-PCR Primer SetsPDGFRBCOL1A2BMP7NODALWNT11
Genes (5): PDGFRB, BMP7, COL1A2, WNT11, NODAL
